Paper: PMC11089003 (part 5 of 10)
Source: Rummagene, which extracts columns of genes from supplementary tables. Genes are given as human symbols even where the study used another organism, and not in the table's order.

Column: 41593_2024_1600_MOESM5_ESM.xlsx-NLGFapoeKO_ActivatedvsNLGF_Act-gene
Genes (1560): TMOD3 CEBPZ GPN3 APRT LAT2 TRIR OAS3 CAMK2D C11orf58 HM13 MOB1A FUNDC2 TMEM109 DIAPH2 LY6E RNASE6 ECHS1 COX7A2 DHX9 NAV3 RBM3 RSL1D1 RAB7A TMX2 HSD17B12 ABCG2 SINHCAF PSMA1 SNW1 LYN PLD3 SEC62 ELOC SRSF2 POP5 ISCU RNF216 MYO1E SYPL1 METTL9 AAMP CSNK2B UBE2E3 MAGOH RPL38 TLE4 NCF1 SRSF3 FAM133B ALDOA TOR1AIP1 RPL6 FYB1 TMEM187 SPOP GNAI2 TNFAIP2 LSM2 ZFP36L1 GNG5 ACP2 HADH IKBIP DHX36 RAP1B RHOB CD180 TMEM179B RPS19BP1 RPS20 SNRPB IFI30 IGF1 IFRD1 SSBP1 NDUFB2 CXCL12 AKR1B1 NRDC TIMP1 CHMP5 EIF3L WLS TESC MAGED2 LAMTOR4 ARID5A ILF2 NFE2L2 MNDA MPZL1 RNASET2 NQO2 MEF2C HNRNPH3 RAMP1 C19orf53 SNX2 CCDC50 IMMT BAX RPL35A SCAMP2 SLC7A8 LSM3 GTF3A AKAP9 NCKAP1L HSPA9 AP2S1 SH3BP1 EZR ELOB MIA3 TRIM22 MAML2 SLCO2B1 TPM1 PSMD4 RPL28 APLP2 RPL21 TOP1 RPS15A RAP2C H2AZ2 MRPL54 KCNQ3 ATP6V0B LENG8 CHORDC1 SNX17 JAGN1 TMEM147 B2M SLC25A6 TSC22D3 RIGI H3-3A MRPL18 IFI27 SERPINF1 EBPL UBE2I RFC1 PAQR8 APPL2 YY1 ZNF331 FSCN1 COPE NUCKS1 RER1 LDHA LSM10 RPS15 ACTR3 LLPH GCNT2 TUBB4B MILR1 P2RY12 MDH2 TMEM50B SRSF10 RPS26 LARP7 LYL1 VAMP8 SMU1 MRPS23 AKR1A1 ARHGAP12 CTCF GPR84 HVCN1 SLC3A2 RPS2 TXNDC17 OSGEP SRFBP1 HCLS1 HSPA5 TRMT112 RNASE1 MGAT4A RPL29 MERTK SUMO2 CPED1 TMEM243 ARPC4 PQBP1 HLTF GPR34 CTSA DAB2 IL16 HCK MACROH2A1 JAK1 RAB2A UQCR10 GRPEL1 PTPRE RPL19 SH3BGRL EIF1AX HNRNPH2 UTY MIS18BP1 TPR C5AR1 SH3KBP1 PTPN6 CFL1 SEC63 VSIG4 PKIB ELF2 NME4 ERP44 FABP5 TMEM123 SF3B5 EIF5 MLXIPL PSMC4 ZRANB2 COPS6 TPT1 COMT NRBF2 ERGIC3 HTRA1 SUPT16H STING1 SPATA6 COPB2 HHEX TMEM230 DDX5 OAS1 SEC61G HNRNPU SELENOK LPAR6 ITM2C SSR2 RPS27 UNC50 ME2 RTTN SDF2 PGRMC1 NDUFV2 ATP6V1G1 HBB ACBD3 NBL1 SET C14orf119 MAP2K2 FCGBP GHITM HNRNPA2B1 ANAPC11 RPL10A STK17B DRAP1 NHP2 PKM VPS29 SSR1 BRI3 CCT8 GNB2 PSMB1 EIF3G SNRPE CCDC82 SELENBP1 RABGAP1L BLNK NDUFS7 CKB NAP1L1 PUS7L KCNK6 LMAN2 BUB3 YIPF3 ICA1 MAGT1 HNRNPD H2AZ1 DDX1 RNF167 MAP1LC3B ATP5MC3 CD9 MT-CO2 RPL8 ATP5F1E AP1S2 SNRPD3 SEC11C PLXDC1 PRPF38B TLR4 CCT2 RPL7A SF3B2 POGLUT3 TAF7 YTHDC1 ACAA1 TADA3 SNRPF RPS25 DYNLRB1 VDAC2 PFN1 MRPL47 CDC5L DNTTIP2 SERINC3 NSUN5 NOL7 SCP2 PANK2 BCLAF1 OTULINL MRPL51 MESD SUGT1 DCK BHLHE41 PPID TKT RPL39 ETS2 TLR1 DOCK4 CLIC1 BTF3 CTSD JTB RANBP1 CDC73 TTC1 OLFML3 NDUFS5 PROCR PTAFR IFNGR1 CREG1 H1-10 ROCK1 IDH3G ENY2 GPR183 ITGB7 TMED2 HERPUD1 OSCAR UBE2V2 SERPINA1 MED4 CFAP298 WASF2 SELPLG PHF20 KDELR2 SPINT2 PUF60 AP2M1 FAM89A S100A8 HLA-DRB5 MBD4 CCDC47 DYNC1I2 YWHAB TMEM176A MANF XRCC5 APPL1 U2AF1 C19orf38 COPZ1 APOL6 CD300A SARAF YIF1A DYNLL1 S100A13 CHD7 TNFSF10 DAD1 RPL5 DDT CWC22 DERL3 LMO4 SHFL RPL35 CCL3L3 SAMD9L PNISR TLN1 DNAJB9 TRAM1 EIF2AK2 GRINA AHSA1 VCP CCDC12 PPM1G RSRP1 VIM BUD31 DDAH2 DUSP23 NDUFB10 CXCL10 PPP4C C1QB NUDC VPS28 NIFK LST1 MFAP1 PIH1D1 SELENOP MPDU1 ADAR RPS12 TRMT10C RPL31 SKP1 PELI1 SRP9 CORO1B DDX46 CCDC88A MPHOSPH8 PYURF TM2D2 NAA20 ARL1 TRA2B NDUFA1 RPL27 RAB32 TCEAL4 TUBA1A FKBP3 PSMD7 MRPL34 PNRC1 JAG1 FCGR3A RTF1 MTPN NOP10 FKBP8 ATRX SPP1 MYL12A HADHB KRTCAP2 SPCS3 CALM2 TBCB RBM25 EIF1AY VAPA NDRG2 TOPORS PRKAG1 TMA7 LTAP1 RTF2 PSMA7 PPP1CA RPS29 TSG101 CTSC UBE2L3 NASP NPM1 PTPRC TXNIP GTF2A2 ATP5PD GOLGA4 COXFA4 SCAF11 MAFG PNP STAT1 SYT11 AIF1 HS3ST1 IFIT1 BANF1 GPX4 SPECC1 SRPRB SMS PGK1 UBAC2 CSF1R MRPL9 SDF4 EIF2S3 GIMAP7 CRELD2 ZNF280D ADGRG1 PDCD6 DENR EIF3I ALG13 SSR3 CORO1A RSAD2 FKBP1A CCL2 CIRBP LPL DOCK2 MT-ND4L LYST TBK1 RPN2 SLC67A1 SH3GLB1 CHMP2A UBXN4 YWHAE MRPS18C SLC25A37 GNPDA1 SLIRP EDF1 SMARCB1 ETFB PRPF40A PLD4 BCAP31 PPM1K HNRNPK BRK1 EFHD2 ATP5F1B OAS2 CUEDC2 DDX3Y RGS10 CCDC85B CENPC MEF2A CHI3L1 TPM3 NAGA CASP1 UXT ISG15 HNRNPA0 PLAUR ZMAT2 PAIP2 NUDT14 LYVE1 SRP68 IL13RA1 ITGB2 AMD1 NME1 GLUL RPS16 IFNGR2 NOP58 NPL RPL4 SLC25A5 HMGN2 PARK7 SNRPC ATP5ME SIPA1L2 DDX18 ARL6IP5 NSL1 ARHGDIB SMC1A PLXDC2 RPS4X HEXA NDUFA2 CD81 KRCC1 NDUFB7 HADHA GTF2B MDH1 SLC40A1 CD86 SLC7A7 HRH2 UCP2 MPHOSPH10 SNX1 IDH2 ATP6V0A1 CD63 EIF2S2 DNAJB6 IRF8 ATG7 HNRNPM SPNS2 MBOAT7 MTHFR TYMP SYF2 THRAP3 SNU13 CX3CR1 EIF4H GPATCH11 CD4 APEX1 CD37 LPXN EDN1 DNAJC10 WDR74 HNRNPR CCT3 PPP1R14B DCXR RAN ATP6V1E1 ENO1 ATP2C1 SMAP1 MIF GPBAR1 SLC12A5 LAMTOR1 ZNF7 VKORC1 DERL2 PDIA6 OAZ1 G6PC3 ARPC5L CPVL CTSS DNAJA1 ABCG1 GATAD1 ADRB2 PSMD12 SMYD3 ZFP36L2 RSRC2 LGALS3BP ABI2 DPP7 HNRNPA1 TMEM258 RNF181 CWF19L2 IL6ST HSP90AB1 PSMD1 SAMHD1 ZNF24 WIPF3 EIF5B RFT1 LAPTM5 DDX50 RAC2 ADI1 DAP3 HERC5 PHF14 REEP3 A2M TWF2 EPRS1 CACNB4 NCOA4 HNRNPC ATP5PB RPS19 PARP9 P4HB GDI2 CD99 IFIT2 RHOH FAU ZNF644 GPAA1 C1QBP BASP1 HNRNPAB CCT6A IER3 MYDGF CSF2RA CITED2 C3AR1 RGS19 SON KHDRBS1 WDR83OS SERF2 FOXN3 GLRX ZFP36 RBBP7 S100A9 EAPP ANP32A SQOR STOM SLC1A3 C1GALT1 GNAI3 FCER1G SLC9A9 RPL32 RPS6 SLC29A3 RHOA PPIA UBL5 DDOST CCND2 EGFL7 KIF5B MAF1 LPP IL1B TMED10 VPS4B MLEC TREM2 SELENOH ARPC3 DNAJC7 HLA-DQB1 RPS7 PPP1R12A PRDX6 MAF CCR1 XRCC6 PYCARD RPL22L1 EIF3J PRP4K EEA1 DNAJC3 SLC39A10 NECTIN2 TLE5 DPAGT1 TNF PSMB7 TMBIM6 CALR SAP18 FRG1 REEP5 COQ2 FKBP2 PSMC3 ENG TSPAN3 MYL12B SSB HLA-DRB1 RAC1 ALG3 COA4 ZDHHC12 NICOL1 NUCB2 POMP IFI16 RPL41 RPS21 ALOX5AP QPRT PRCP CACYBP AURKAIP1 CDC123 GRN CHMP4A NDUFB3 PPP1R10 STAB1 TMEM59 ADPRS PDK4 ECH1 RPS18 LYSMD2 SUCLG1 COMMD3 FCGR2A COTL1 PEPD SLU7 TFAM GNL3 TMEM119 MT-CO1 CCND1 RBM39 UBA52 SELENOS MGST2 EIF4A2 XRN2 RAB31 PSMB2 C1QA NSD3 SRSF7 PLA2G7 FEZ2 MT-ATP8 ATP5PF TIPE2 GET3 ITM2B SOWAHD RPL26 CIAO2A CCAR1 ZNF830 OPRM1 TMEM14C CUL1 EMC4 POLR2I HNRNPF RPS5 TMEM176B PSENEN EMC7 MAFB P4HA1 TAL1 SUB1 CNPY2 UQCRC2 BATF3 PSMC2 SCAND1 MSN ARPC5 PLEKHO1 HSPE1 ENSA CFDP1 C5orf15 PRELID1 RPL37 HLA-DRA IRF9 ACY3 MTSS1 SAMSN1 RAB8A PAK2 GPATCH2L IRF2 PSME1 PHACTR1 IFITM2 SOD1 PTTG1IP ATP5MG GSTM3 SURF4 RESF1 VSIR PCBP1 COX7B DGUOK HSPA8 UQCRH ATP5MF RTCB CDC37 BST2 MLF2 TGFB1 PPP1R18 RPLP1 PPT1 COX5A CST3 WTAP PSMB5 GADD45B RPL7 CYCS H3-3B UQCRFS1 DNMT1 IFI44L CAMK1 PMP22 MBNL1 ARPC1B SYS1 TGOLN2 CXCL8 ILK LILRB1 CCL4L2 HSD17B11 MRPS6 RAB11A LGALS3 TMEM160 RPA2 FUBP1 TMEM50A PRKX CGAS BTD LAIR1 SH3BGRL3 TMEM205 CYC1 GAL3ST4 LPAR5 MT-ND3 MRPL57 MCOLN1 BOD1L1 PSMB8 LTC4S YIF1B RPL3 IL7R PPIL4 SFT2D1 POLR2G PPP2CA IL3RA CNDP2 MARCKS RRBP1 ORAI1 TLR7 MAGOHB HLA-A ANP32B MS4A4A ATP6AP2 LYPLA1 PTMA ZFY GLIPR1 DECR1 TNFRSF12A HSP90B1 RAB14 TMSB10 ANXA5 LTV1 UBE2N PSMB3 DUT P2RY13 CEBPB SLTM GYPC METAP2 RB1 STMN1 NARS1 SRP72 TYROBP M6PR RABEP1 GSN TMED9 NME3 NUCLEOLIN RPS24 RTN3 PDIA4 FTL ACTR2 CALU NMRK1 HNMT RPL13 LUC7L3 PARP14 CZIB AIP UBE2D3 PSMD8 C6orf89 PGM2 HLA-DQA1 RPSA TIMM8B CD2AP CISD2 GPRIN3 PPIB ID2 SUSD3 GIMAP1 SEL1L BIN2 RPS14 RNF213 NDUFB11 SMC3 CCL4L1 EIF4A1 RPS23 ATF6 TARS1 SNX6 LAMTOR5 DNAJC8 PHB1 TIMM13 UBE2L6 CD33 ARRB2 AUP1 GM2A RAB1A DDX60L LPIN2 CD48 MGLL HLA-DMB SYT6 GIMAP4 AIG1 MRPL20 ERCC1 SERPINB9 PSAP TMSB4X SPATS2L FRMD4B SUPT4H1 LRPAP1 CAP1 MIER1 COX7C LSM4 CHD1 NDUFS6 NACA H4C3 GSTM4 PLEK MORC3 CMTM7 ZNF638 DTX3L PPP4R2 HLA-B TM9SF2 SERPING1 SNX3 GABARAPL2 ALG5 SLC8A1 ACAP2 NDUFB4 OTUD1 XAF1 HPGDS EIF3F SUCNR1 SMARCA5 MS4A6A MT-ND2 RPLP0 SPNS3 TGFBR1 PRAM1 CEBPZOS ARLN FAM114A1 TUBA1B QPCT CXCR4 GNA15 NDUFS3 ARF1 ZNF148 PRMT1 TEX264 EMP3 UGCG ASAH1 KCTD5 SLC75A1 LMAN1 GATM PSMD14 YTHDF2 IFI6 RHOG ARMCX6 MGST3 OCIAD1 CTTNBP2 ATRAID FCGRT SRRM1 MTDH PARP1 NIBAN1 KTN1 PUM3 DEPTOR MPDZ IFIT3 FPR1 CDC26 HEBP1 VPS35 CTSZ UBE2B SF3B1 RAD23A FGL2 HLA-DPB1 RASAL3 UNC93B1 PDIA3 PRDX5 ELOVL1 PHAX USP53 SLC16A3 ERP29 CUTA NANS TPI1 UBB CTSH TOMM20 SP110 CD53 LAPTM4A IGSF21 LDHB MRPL17 CTNNBL1 BZW1 APOBEC3G VDAC1 CYTH4 OSTC ELK3 TPST2 TBXAS1 C1D MTUS1 TMEM273 CD68 RPL18A HNRNPDL RPL7L1 VMP1 NCOR1 CD69 IFNAR1 APOC2 POR WAS SELENOT RPL22 NFIC GAPDH ZC3H15 CANX POLD4 TAPBP ERH ANOS1 ARHGAP24 IFITM3 DDIT3 NOP56 DHRS7 MPV17 LAMP1 CAT SGK1 SOCS6 CRYBB1 ZMAT3 SIGLEC10 TMEM219 SPATA13 ARPC2 SNRPG PDGFB CLEC7A MYCBP2 CALHM6 ZNF22 TNFRSF1A COX6B1 MSRB2 CYBC1 PA2G4 USP15 BID PNN SCIMP DDX24 CD83 FXR1 SDF2L1 CD164 ELAVL4 UGP2 PCM1 SERBP1 ADAM28 HSPB1 SNRPD1 PDCD5 ITPR2 CLTA EPB41L2 DUSP6 CCNL1 SUZ12 MATR3 CDKN1A EEF1A1 RPLP2 ZFAND6 SIRAL2 PSMC1 C12orf75 OST4 STAT2 UQCRQ SAMD9 MRPS5 SEMA4D GON4L ITGB1 RAB10 BSG FUCA2 ANKRD44 BROX UFC1 ITGAM EIF3D COX8A VGLL4 HSBP1 AK2 RAD21 SRSF9 ATP5F1A RGS18 RPL15 ALDH16A1 KLF3 PLSCR1 ATF7IP2 SUMO1 NEDD8 SLC11A1 EIF3A PFDN5 CCL4 TOR2A NINJ1 CNBP ADRM1 SEC13 RSBN1L HSPD1 CPNE1 RACK1 RGS16 CDC42 MRPS18B KRT10 FKBP4 EIF6 TOMM7 SAFB EIF2S1 S100A4 RBX1 PDGFA RAB5C RPL36 PRRC2C HTATSF1 SPCS2 UBAC1 TNFRSF13C TOR1A TNFRSF1B TMEM14B EPSTI1 TIPRL NAA38 LY86 TMPO SLC29A1 ACTL6A GNAS SSBP2 NSFL1C ALDH2 PCDH12 LSM7 TCF4 IFI35 COX17 ARF4 RPS9 SNX5 PTGS1 B3GNT5 SYNCRIP ORAI3 CMTM6 HMGB1 ITGAX PRDX1 SLC35B1 TLR10 TAX1BP1 RPL37A TUBB TRAPPC1 CCL3L1 IFI44 U2SURP CDK2AP2 SORL1 RPL9 PMEPA1 LCP1 ATP5F1C IFT74 MMRN1 MRPL52 RSF1 FZD2 SLC39A3 PGAM1 RPL24 PSME2 TCEA1 HLA-DMA KCTD12 PRAG1 FOLR2 NMI PCMT1 GRB2 NDUFAF3 IMP3 PIGT TMCO1 MX1 XBP1 HMGN1 OSTF1 IRF7 P2RY6 ATP6V0E1 TXNDC12 CWC15 RENBP GSTP1 ACIN1 PLTP LAMP2 EIF1 ANKRD10 CYTL1 SEC61B PHF3 CPQ TIMP2 NDUFC1 VASP S100A11 CNPY3 STIP1 CYBA SERPINB6 SPCS1 ADISSP CALM1 GADD45GIP1 RNF41 YBX1 MCM5 NCF4 SP100 MX2 RPL23A HSPH1 GPR65 FCGR1A DOK1 TMIGD2 TUSC1 CHCHD2 TRAPPC3 SMAP2 IFI27L2 NDUFC2 TM6SF1 KCNJ2 SRSF4 APOC1 CD14 HSP90AA1 SPI1 BIN1 RBPJ APOE TECR TIAM1 MRPS28 SLC25A3 DNAJB11 PFDN2 CDC42SE1 PPIG APBB1IP PHF11 C1QC THOC2 HSPA1A REST C3 COX6A1 DNAJB12 PCSK7 PSMA4 COPB1 OS9 HLA-DPA1 FTH1 UBXN1 CTNND1 TPM4 TMEM222 VMO1 ALDH9A1 MRC1 RPL30 PSMC5 EID1 CTSB LAGE3 MYL6 MRPL43 SRGN EMC3 RASGEF1B YWHAH MICOS10 SSR4 CAPZA2 DDX21 CKLF MS4A7 KDELR1 PRKCA CCT5 SRP14 CCT4 RIN2 ABI3 IK LEPROTL1 RPS4Y1 INKA1 CH25H SLC4A7 TMX1 AOAH BTG2 EIF4A3 MORF4L1 SLC39A7 FOS SNRPB2 PSMB6 FLOT1 DNAJC15 RBMX TERF2IP COX5B ANKRD12 TALDO1 ATP6AP1 DNASE2 TUFM RAP1A RABAC1 ARSA NDUFAB1 PSMA5 CAPZB DEK PTGES3 RNF7 LAP3 RAB3IL1 PSIP1 HNRNPA3 RAB5IF CTSF PET100 USP8 ST13 MYLIP NR4A2 SDHC PAFAH1B1 RNF130 IGSF6 RPS3 RBM8A

Column: 41593_2024_1600_MOESM5_ESM.xlsx-TREM2kovsTREM2wt-gene
Genes (1202): SDF2L1 ZC3H18 MRPS5 PRPF38B HSPA5 TNRC18 USP15 RENBP ATP6V0E1 HLA-F IRF2BP2 LAMP1 RPLP0 CFLAR APBB1IP PMEPA1 SNX14 RPS3A TCF12 CACNB4 TRMT13 CDK12 ANKRD13D NEU1 NAA38 H1-10 IGSF21 MT-CO3 OTULINL H4C3 CLEC7A PTPN14 FAM133B OPRM1 IDH1 PICALM SF3B1 ACTR2 HLA-E DBI ARHGAP25 BAZ1B NFE2L2 ATP6AP2 TLR4 FMNL3 PAG1 CYFIP1 GNAS RAB6A NUCLEOLIN SSR4 TMSB4X CWF19L2 FCGR1A RPL36A DHX36 CNPY3 TAOK3 ARSD NUFIP2 SEC14L1 PSMB9 TM9SF3 HADHA RNPS1 WLS TMEM258 RPL19 RPS14 SETX MSL1 FNBP1 RPL34 MPHOSPH8 UBE2D3 PLAT PHF20 IFNGR1 MTUS1 ZFP36L1 PTTG1IP RAD50 GIMAP7 HNRNPF SERPINB6 NCOA4 TPP1 ITGAM NABP1 MORC3 BIN2 PPIA SHPRH SCAMP2 KLF2 HNRNPC PNN ME2 PRELID1 CYSLTR1 SSR2 PARVG TAOK1 USP11 HSPH1 SYNCRIP ZKSCAN1 HTRA1 MICU3 H2BC12 TOMM7 DDOST IFNGR2 IFIT3 SLCO2B1 CHD9 PRDX5 STK4 RPS4X TTF1 ATP5F1E NCK1 BRI3 SRGN DENND11 ARPC5 SETD2 TMPO CCND1 DCTN4 NDUFA1 VPS13C PIK3R1 GNAI2 PLD3 SLTM CYTL1 C1QA FCHSD2 KRT10 SNRNP70 STAC3 EIF3B GATM AKAP13 VPS36 AFF3 HEXA MXD4 ARHGAP21 CREG1 ZNF791 NARS1 SGK1 FKBP2 ABHD3 SLC35E2B CCDC50 SRP14 U2AF1 MED13L YPEL2 ANKRD11 NDUFB2 RPS20 EEF1A1 HNRNPA1 AP2M1 BCAP31 CD99 SERPINF1 ASH1L BCL2A1 UCP2 SPEN UBB PRKCA ZRANB2 TCP1 VDAC1 BASP1 FMNL1 RPL37 IFI27 SCAF11 HNRNPU VCP TMED9 JUND RBM26 REEP5 CHD2 ARL1 ITGB5 SPECC1 EEF1B2 TKT EIF4B RESF1 CXCL12 LUZP1 GGA1 EEA1 NUMA1 MYO9B BIRC6 PTBP1 TMEM176A ATP2C1 HPGDS EIF4G2 UFC1 WSB1 TRAM1 TRIM38 ZC3H15 EIF1 IL6ST HNRNPK PNPLA6 HMOX1 SNX13 HNRNPR CAPG KDM7A LMAN1 SELPLG LAMTOR2 IGSF6 HSBP1 RTN4 EGFL7 EDF1 CSF3R DDX21 SASH3 TECR RPS27 CCND2 ZFHX3 FLI1 CD58 HSP90B1 C1QB CD69 NFKBIA MX2 CTSB HELZ CREBRF FOXN3 HMGB1 TAF10 TPCN1 P3H2 COX14 HSPD1 NAIP RASL11A EDN1 RPL41 MAT2A CEP350 SKAP2 PELI1 RPS16 SALL1 STING1 SOD1 GAL3ST4 IER2 RPL24 VGLL4 ACAP2 EIF4G3 MTMR4 VSIR RBMX CFL1 FBXO11 RPL18A RBM25 SSB PSAP ITGB2 GLIPR1 RPS19 ZNRF3 MEF2C ATP1A1 NPC1 ENTPD1 AAK1 TMEM176B ARPC3 UBL5 NSD3 RBBP7 ATP6V1B2 RSRC1 RASGEF1C KTN1 LYST APOC2 RPS9 UBXN4 USP9X POLD4 AHCYL1 BSG FRMD4A PRKDC SELENOT MAP3K2 RPL13 VSIG4 SH3KBP1 MEST EIF5 UBAC2 RAD21 RPS28 RPS2 SLC25A3 C12orf75 APPL2 COXFA4 LGALS1 NSL1 ARHGAP12 KMT2C DNAJC10 ANAPC11 RPS21 CCT2 HLA-DRA PDCD6 MANF SARAF ZFP36 IL10RB EIF4A2 TFEC FSCN1 SLC15A3 CRYBB1 SLC9A9 RPL23A CD59 SLC43A2 MLEC RNF213 TUBB ITM2C TNFSF12 PRDX4 ORAI1 MTSS1 MTCH1 ABR CBL CKB PUM1 P4HB GTF3A NRP1 B2M S100A13 SPRY1 ARID1A TMIGD2 SPCS2 RAB14 SMIM26 HLA-DMB APP SPP1 RPS6 CX3CR1 LY6E RPS7 NDUFA2 TACC1 LGALS3BP ACTG1 SRSF3 CLTA RBM39 SLC2A8 SLC1A3 VASP CDK2AP2 TREM2 NFATC3 MAFG CMTR2 ASAH1 ATP7A AGR2 XAF1 IFI16 RAPGEF6 RPN1 MAML2 BCLAF1 ANAPC5 TMEM119 GOLGA3 PLVAP PPDPF IFIT2 ARHGAP30 CCL3 SSBP2 GNA15 RNASEH2C ARRB2 C6orf62 RPL9 H3-3A SMARCA1 BBX DST CALM3 PDK4 SERPINB9 IFI44 ACSL4 PLEKHO1 TM9SF2 ZNF91 SLC39A10 WDR74 OLR1 AP1B1 HPSE HINT1 ADRB2 SPRED1 PSMB7 C1orf162 SRRM1 DAB2 MYOZ2 PPP1R10 GAB3 SEMA4D LAP3 TCF4 PHIP SLC75A1 TMEM160 MT-ND6 IL13RA1 SERINC3 MAF NAGA WIPF3 RPS15A ISG15 PRDX1 VMP1 TLR7 CREB1 CCL2 MSN MAGT1 PLD4 RPL31 AHSA1 FXYD5 HLA-DRB1 FCER1G MDM4 OTUD1 CITED4 RER1 SF1 DNAJB11 DHRS9 QSER1 BPTF AFF1 NCOR2 ROCK2 PTGER4 RPL3 DYNC1I2 NBL1 ATP2B1 PPM1K RPL7 NCKAP1L FNDC3A RGS18 VAMP8 TTC14 NASP TAX1BP1 SPATS2L MRFAP1 HERPUD1 GNB1 ZEB2 STAG2 NUCKS1 MAML1 RPL15 KIF20B PHYKPL SQSTM1 EPN2 STAB1 DPP7 SAT1 OLFML3 CCL4L2 NCKAP5L CALR ATP6V1F COL8A2 RPL10A ARL6IP1 HLA-DPB1 MAFB TIAM1 TMBIM6 NDUFC1 FGL2 AOAH RPLP2 KPNB1 GALNT10 BAZ2B ADCY7 MT-ATP6 CYBB PRRG4 CCAR1 ATP5IF1 CSGALNACT1 CYBC1 ZSWIM6 SH2B3 HNRNPA2B1 HNRNPUL1 SMC2 PPP1R12A IFITM3 LONP2 PLXDC2 HM13 CSDE1 ADA2 HNRNPA3 GATAD1 EIF4A1 MBNL1 ENO1 RTF2 PTAFR ARHGAP4 ATP5MG ZNF430 SURF4 AIF1 RPL22 TPI1 DDX5 PABPC1 RPL4 RPL36 TTR MYCBP2 SLC11A1 CYTH4 ZMAT3 ARHGAP27 RTCB SLC7A6 HSPB1 QKI MCOLN1 P2RY13 HES1 XBP1 DDX18 PHACTR1 TRAK1 ARPC2 EMB HNRNPM RPL26 COLGALT1 BIN1 AKR1A1 N4BP2L2 COPE SDF2 CIMAP1B JAG1 TRA2B ACTN4 RNASE2 MT-ND1 SIGLEC10 MYO1F CCDC88B YWHAE CNPY2 MX1 SFMBT2 PEAK1 MEF2A CLSTN1 RPS6KA3 SRSF2 EZR SLC38A10 ZNF708 ATP5F1B DYNLRB1 HLA-DQB1 RGS16 DGKZ NOP53 OXR1 RAC1 CTNND1 ARPC1B PDIA6 ENY2 SMYD3 PIH1D1 APOE GPR65 MACF1 CHMP2A SH3BP2 HSPA8 STOM SWAP70 MESD SNX18 TRA2A ITPR2 IFI6 ACAA1 SIRT7 CELF2 TNKS2 CMTM6 DNAJC7 DAAM1 APOC1 RPL6 CST3 CD4 RBM3 HSD17B11 SELENBP1 NOP10 EIF3A CTSH DNMT3A RPS25 GPAA1 RSRC2 CORO1A CELF1 OAZ2 PDIA4 RACK1 MSH6 ANKH CANX SIPA1L2 ZNF292 ATP8B4 OS9 DIP2B ADGRG1 RNF6 HLA-DMA IER3 PARP1 ZNF644 TNPO1 SMARCC2 PTMA ELMO1 GRN DELE1 SMURF2 OTUB1 LIPA PFN1 RAB9A MGST2 PABPN1 MT-ND3 HP1BP3 RAB3IL1 TOP1 FFAR4 LTC4S HOOK2 RPL38 PGP LAMTOR4 RPS5 CD9 MYL12B HLA-DRB5 IL6R NFIC HSD17B12 CPED1 NKTR MT-CO1 GNPTAB CDYL ROCK1 HLA-DPA1 POGLUT3 NDUFS6 ZNF75A TNFRSF21 RPS18 ADPGK RPS24 SIPA1 FKBP8 OGFRL1 FTL MKLN1 RIN2 CSF1R TSPO MCM5 TMEM123 KANK2 BOD1L1 CTTNBP2 GASK1B TUBA1B PTBP3 TMEM259 ST3GAL6 ARHGAP9 PKN2 SLC1A5 RTF1 MYL6 VASH1 SYK SNX3 LRRC8C RBM47 MGAT1 PTGES3 TAF1D CDKN1C LYVE1 RSBN1L SERF2 SRSF1 FICD JTB LAPTM5 TNRC6B YWHAH ESF1 CHI3L1 BMP2K TSPAN3 DDX46 RECQL WDR83OS GRB2 AGMAT CYBA MCUB LPAR6 RPL21 MACROH2A1 FAM120A DOCK8 TLE4 MT-CO2 CCL3L1 LPP ANKRD44 RRBP1 HLA-DQA1 ACTR3 CSF2RA STMN1 MTPN ERP29 BAZ1A H2AJ ZNF326 LPIN2 CHD7 SESN3 CD84 WASF2 OAZ1 KCTD12 SECISBP2 ARL6IP5 TAF15 PSMA7 MRC2 FCER1A NDUFS3 NAP1L4 SERBP1 XPO1 RSRP1 MT-CYB SP110 NUMB RREB1 SSR1 DCAF7 TLN1 CSTB EPB41L2 MORF4L2 FAM89A RPS23 TBCA HAMP IMP3 AKAP9 GNPDA1 ZNF655 MYL12A RPL27 DNM2 NHLRC3 IKZF1 EFCAB14 FKBP4 SRGAP1 METTL9 TNFSF13B KCNK6 RPS15 C6orf89 SKIL C5AR1 ATP6V0B FCGR2A HSPA1A DNAJA1 ZNF207 TRIM28 AARS1 PLA2G7 GLUL TMEM106A PSMA1 RPL32 EIF4G1 NRIP1 C3 SLC40A1 FCGBP ARL6IP4 TMT1A RCN3 SBF2 NMRK1 NLRP3 PRP4K TFPT PPIB TPM1 IRF8 BNIP2 ZFP36L2 RAB31 PDIA3 NEDD8 MT-ND5 ZC3H11A SFT2D2 UQCRQ ARID3A LYL1 IFIT1 RPS27L ANKRD12 EIF3L NUDT3 CHMP4A GTF2I PLTP GALNT1 RPN2 ITPRIPL2 PIAS2 A2M DNAJC3 HSP90AA1 ACY3 EID1 CCT3 EVL DHX9 SRSF7 TYROBP RPL37A CAB39 CCR1 COX8A MMP14 PTGS1 MLXIP CCL4 CD37 TUBGCP2 CHD6 EIF5B YBX1 CCT5 CNOT4 SMC1A MBTPS1 LAIR1 FOLR2 RASSF4 NCF4 SEC61A1 FGD2 MAML3 TMEM165 GPR183 RPL13A DOCK4 USP34 OSBPL11 SLC4A7 RBMX2 RPL23 ATP5F1A TMED2 COX20 JUNB IFI44L LRRC4 IFT74 PPM1B COMMD7 MTDH ANXA11 CD164 GOLGB1 PNISR RASSF2 DIAPH2 PLPP1 ARF1 CEBPD FUS B3GNT5 ATRX USP7 HNRNPH3 M6PR IKBKB PHF14 PARK7 SORT1 DDX17 CD83 ZNF280D BHLHE41 RSF1 CREB3L2 CCDC88A CALM1 SRSF11 PDCD7 KIF5B TRIP11 INTS10 SORL1 HNRNPA0 LMAN2 GLS NIPBL MERTK ATP13A3 DISP1 NICOL1 PAXX LMO2 TGOLN2 FOS MS4A6A CDC50A ACIN1 CAPZB PALD1 ST6GAL1 TP53INP1 ITGAX RPS3 FRMD4B CEP170 EEF2 CHORDC1 MS4A4A TPT1 HSP90AB1 STK17A H1-0 DYNC1LI2 RPS11 ARHGDIB MMRN1 GPBP1 RGL2 ARHGAP24 PIGF RBM14 ATP2A2 STIP1 HOMER3 ABCG2 PLSCR1 RPL7A RGS1 DDIT4 SLC8A1 CFDP1 MT-ND4 IL3RA PLXDC1 CAP1 CD74 H1-2 EPSTI1 RPS27A DDX60L NDUFS5 ZNF148 MARCKS EIF3D LUC7L3 C1QC DYNC1H1 ADAP2 SEC63 HNRNPAB CD63 SIGLEC8 PLXNB2 TIMP2 SLC66A3 UGP2 UBE2L3 TSC22D3 TPM3 NSD1 GCNT2 LHFPL2 KANSL1 CHD4 TPR IDH2 MT-ND4L XRCC5 ANKRD17 CD46 DUSP6 MKNK1 PCF11 TCF25 NOP56 UQCR10 IGF1 CTSZ P2RY12 GOLGA4 GSN YTHDC2 SMAP2 PRRC2B MRC1 PGK1 SRSF5 PKM CSNK1A1 ATP1B3 CDC40 KMT2E OST4 UNC93B1 SLC7A8 SLC31A2 PCSK7 MT-ND2 FKBP1A ATP5ME RPL35 RB1 CD300A MRPL18 CTSS ITGB1 XRCC6 CHCHD2 IFI30 NR4A2 DEPTOR GNB4 ELOB TMA7 LMO4 PDPN RPLP1 TNFRSF1B SUB1 GPATCH2 DYNLL1 RPS29 SON LENG8 UBA52 ABCD4 JMJD1C RPS26 MMP2 APLP2 ATM NAA10 SOX4 RICTOR MAP4K4 PILRA TTC3 H3-3B RPL29 NME3 AXL TUT4 TAL1 DDX39B ZFYVE16 SERPINA1 FCGRT POU2F2 CLTC JAK1 YWHAB PJA2 CACYBP LMO7 RHOBTB3 RPL27A USP53 C1orf54 RUBCNL NUCB1 FABP5 TNFRSF1A PLCB2 SPCS3 FCGR3A ALOX5AP HECTD2 CCNL1 UBL3 TMEM59 PRRC2C ITSN2 ATF6B DEK DDX3X PAPOLA CYRIB LYPLA1 STAG1 TRIR LTBR SRRM2 MAP3K5 RPSA MPEG1 SINHCAF KATNBL1 PREX1 HERC4 ABCC4 UPF2 LPAR5

Column: 41593_2024_1600_MOESM5_ESM.xlsx-TREM2ko_ActivatedvsTREM2wt_Act-gene
Genes (1412): TRA2B COPE MICU3 RPS16 CREB1 OCIAD1 YTHDF2 ARPC1A PSMB7 FNDC3A PGAP6 MYL6 ITGB1 DDX17 GPNMB RPL21 PDPN HNRNPF RPL32 ENTPD1 SFMBT2 HERPUD1 AAK1 EID1 PSMC4 ATXN7L3B GOLGA3 CYBA ATP5PB RGS12 RPS4X MS4A6A IRF9 UPF2 AKAP9 SWAP70 SPTLC2 PJA2 PDCD7 XPO1 ZNF428 ENTPD4 SSBP1 ZNF75A ABR OSTM1 PRPF8 VMP1 EDN1 LRRC8C TTR APLP2 ELF2 AFF1 ITGB2 EEF2 SLC39A10 RACK1 NUMB AHSA1 RPLP2 ADGRG1 DNAJC3 CLPP DDX5 ZFP36L2 SH2B3 ZSWIM6 RPS9 PLVAP NDUFB3 GADD45B TSPO MAT2A NDUFA2 DNAJC8 ATP13A3 PKM B3GNT5 IFITM3 GSN DHRS9 RNASE2 PNN CELF2 VAMP8 ATXN2 CH25H HSP90B1 FUCA2 SLC31A2 PCBP1 EIF4E2 NUBP2 RPL24 DPP7 CCND2 CORO1A HP1BP3 KCTD5 CHORDC1 UFC1 CCND1 CDK2AP2 ZFAND6 PHF20 GAS6 VCP LIPA RAB9A MT-ATP6 RPL34 NPTN SERBP1 RPL26 ARHGAP45 PPP1R10 DDAH2 LAMTOR5 YBX1 SRGAP1 TCP1 NDUFB2 CCT2 FSCN1 ADCY7 HNRNPA0 FCGR2A CHCHD2 CD59 RGS1 POGLUT3 MCL1 CYCS UBA52 MORC3 CREB3L2 PRDX5 ZFP36 H3-3A USP33 MMP2 TMEM167B ARHGAP35 DOCK10 TUT7 COPA ARHGAP30 TLE4 RSRP1 OLR1 RBMX2 RPSA TPM3 DCTPP1 RPS14 YIPF6 ATP5MG U2AF1 JUN SLC67A1 SSR4 GOLGA4 RPL13 RFX1 PABPN1 SAFB CD164 GPR183 CD14 PPIP5K2 FCGR3A EIF1AX RBM25 SLC2A3 DYNC1H1 TIMM8B ANXA4 ZEB2 CCT3 ZNF292 TCF4 DCTN4 RHEB HNRNPK KGD4 NDUFAF8 GNPDA1 WDR33 NFKBID NFATC2 QSOX1 SNRNP70 ABHD3 APPL2 RAD23A ZNF644 RPS18 RALGAPA2 RPLP1 STMN1 TACC1 SBF2 CD84 DUT GRB2 ACAP2 ISCU MGST2 M6PR CPEB4 FABP5 USP7 RANBP1 PLXNB2 FOLR2 NUCKS1 KCTD12 MX1 RAB6A CIAO1 VKORC1 RUBCNL ATP2B1 C6orf89 SENP6 PHF20L1 NICOL1 MYL12B ABRACL NPC2 GGA1 BROX PTAFR CXCL16 FBRS ATF6B C1QC HM13 ZNF280D SLC25A6 ADAP2 MT-CO1 EPN2 ZNF430 MYL12A COXFA4 NAIP FFAR4 CYB5R4 AIMP1 GNB1 EPB41L2 MT2A SLC2A8 LPP PRAM1 MRC1 CD4 NAXE CD33 HINT1 RPL22 YWHAH PPP1R18 SPRY1 GLUL CTSB USP36 PRP4K LYVE1 SKIL TXNDC12 TRIR SDF4 GPATCH2 EIF3B LGALS3 ARL6IP5 UBE2D3 SLC4A7 GTF3A PRDX1 CNOT2 P3H2 HLA-DQA1 TAF3 TCF12 ANKRD11 ADA2 GPAA1 ATP5MJ KCTD7 MARCKS ARHGAP18 SIGLEC8 TPT1 ARRDC1 TLN1 ST6GAL1 ZMAT2 EPB41 TLR7 ITPRIPL2 DIP2B SRSF4 TMIGD2 EMB NFIC APBB1IP ZMAT3 AXL RPL36 MT-CO2 PFN1 P2RY12 FNDC3B EPSTI1 PI4KB ATM BAZ1B ATXN1 PHF14 ACTR2 GLIPR1 OSTC FKBP2 CYBB COX8A METTL9 PLD4 MT-ND1 OTUB1 PILRA MARK2 TMEM165 IER5 HPGDS LAIR1 ATP1B1 OSBP PNPLA6 TMSB4X CSNK1E RSRC1 ASXL2 SYNCRIP MRPS6 IL17RA TRIM28 XRCC6 IFI44 EIF4B COX20 ICOSLG CIRBP IFI16 CCL3L3 GNA13 HLA-DQB1 KLF2 SLC43A2 RPS24 RPS3A TMED7 C1QA GNA15 TAF1D FCER1G RAB14 MOB3C BCAP31 BIN1 POLR2J FMNL1 CITED2 UBTF GLT8D1 MMRN1 CMTM6 RBM39 CLTA H2BC12 MCUB IRF1 FRMD4A VPS13C LONP2 DDIT4 SLC7A8 PRKCB DDX18 SRP14 DHX9 KRT10 KLF6 RHOB TRMT112 PSMB1 DNMT3A OS9 COMMD4 IFI30 RPL19 BIN2 ZFHX3 ZNRF3 TMED10 RPL31 ARHGAP9 PABPC1 FAM174C LPXN HNRNPA2B1 CHMP4A RPS3 MRPS16 HPF1 SCAMP2 STARD7 CAPZB HSPA9 DST SAT1 H2AJ ZNF106 MLXIP PHYKPL MT-ND5 MT-ATP8 SLC75A1 PLEKHJ1 P4HB HNRNPAB LUZP1 BASP1 SLC15A2 C6orf62 EHBP1L1 CRYBB1 LPAR6 EEA1 MLF2 NSD1 GCNT2 INTS6 CCNL1 ATP1B3 ATP2A2 PLPP5 EIF4G3 OAZ1 TIAM1 NRIP1 CCT5 SDF2 FES ATP5F1E DHRSX LMO2 SIRT7 CHPF2 TXNIP IPCEF1 CCDC137 ZDHHC5 RPL27 TRIM38 CSF2RA CIMAP1B RPS27L CBL PRKACA JMJD1C TOMM7 TMEM160 TRAM1 RGS19 AP2M1 ITGAM LMAN1 MSRA RAB31 IFNGR1 C1orf54 SDF2L1 IFITM2 ACAA1 STAB1 UBL5 ISG20L2 INPP5D HNRNPA1 ATP6AP2 LSM4 IDH1 FAM89A DCAF7 EGR3 PRRC2C DUS1L PARP9 CCAR1 SMYD3 MPEG1 TAOK3 SERPING1 CFL1 WDR83OS RECQL CSRNP1 PIK3R1 SH3KBP1 CWF19L2 GATAD1 TMEM123 GINM1 IL3RA AGR2 SMYD4 C5orf15 CD99 KHDRBS1 COX4I1 ZC3H11A IRF8 PELI1 IGF1 IL21R CTNND1 CCL3L1 ARHGEF40 MPHOSPH10 TP53INP1 EIF5B RSBN1L STK10 POLD4 CXCR4 SSB TMEM258 GAL3ST4 FUS FCHSD2 URI1 IFI44L PARK7 SETX RPL23A SLC40A1 KCTD20 CD69 COMMD7 SFPQ ZBTB38 ARHGAP4 RNASEH2C ARF1 LAMTOR2 CX3CR1 MSH6 FIBP SPRY2 TPR HOMER3 PPP1R12A TAL1 IFT74 CTSD RBM3 DDOST EIF4A2 MX2 RPS28 WSB1 KPNB1 RPL27A CD40 HSPH1 SRRM2 VAMP3 MT-CYB TPCN1 BCAP29 MMP14 SALL1 LENG8 BMP2K MRPL18 QTRT1 ATP5F1B FCER1A NARS1 AKR1A1 ZFAND5 SPRED1 VARS1 DOCK8 CD9 PGK1 RRAGB COL8A2 PUM1 PTMS CALR IFNGR2 SINHCAF NRP1 ZMYND8 MAFG A2M TMED3 PAG1 B3GNT2 DHX36 RPS21 KTN1 GYPC C11orf58 H1-10 SELPLG IRF2BP2 TNFRSF1B NIBAN1 PLA2G15 HNRNPR MAML1 PDE7A KHSRP FOXN3 OPRM1 UGP2 GADD45GIP1 EIF4A1 NEU1 ARPC2 RPL7 EIF3D SNX3 SLC7A6 SF3B1 ZNF622 BSDC1 PIGF RPS20 SRSF1 DBI DYNLL1 UQCRC1 DDX3X COX6C RTCB ELMO1 MORF4L2 CYSLTR1 RPL13A UBAC2 BPTF HSD17B11 NOP10 MTMR4 DEPTOR RPS12 RNF6 TRAK1 APOC2 SPP1 CCDC88B TECR DNAJC10 SMC2 TMBIM6 KCNK6 OST4 IL6ST PCYT1A ADRM1 HLA-DPB1 SEC14L1 IFIT1 PRKAR2A MYCBP2 SNX18 NUCB1 SEPHS2 ZRANB2 NMRK1 TAX1BP1 RPS5 RPS27A NSL1 STAT1 KCNE3 FAM53C FBXW11 ZNF207 TMEM106A CBX1 RPL7A PNP CELF1 STAG1 ARID4B MAML3 LACC1 RPL36A RASSF2 PTGS2 CLIC1 FCGRT SOX4 RPS2 XBP1 OAS1 PLAAT3 MAP1LC3A STAC3 GALNT1 CAP1 SLCO2B1 ABCG2 EEF1B2 GPM6B DAB2 TLR2 BLOC1S6 GUSB RNF41 TTYH3 TAF7 PLXDC1 RPS23 HSPB1 AHCYL1 SPCS2 RPL4 TRMT13 SEC63 TGOLN2 SF1 RPL23 WASHC4 CPNE1 VASP ZFX COPB2 PCSK7 ADPGK RPS10 DPM3 AKAP13 CMTR2 FKBP1A NAA38 VTI1A HLA-F LGALS3BP PTPRE DYNC1I2 PFDN1 CEPT1 PDIA3 TASOR CCL4L2 TYROBP DNM2 EIF4E MESD ETV5 TIMP2 SLC25A11 MT-ND6 SRSF2 PEA15 BRI3BP HSPA8 CEP85L GLS CEBPB TKT MS4A4A CISD3 ADNP DNAJC7 CMTM7 PTGER4 CHI3L1 RBM26 PIAS2 NIFK EDF1 TUBB TASL TPP1 PLTP EZR JAG1 RAB10 XRCC5 MTHFS EIF3A CCDC88A ARPC4 HSPA1A MAN1A2 DDT MT-ND3 OTUD1 CSF3R ANKRD22 ARB2A HCST MAP4K4 HSBP1 CKB ARHGEF7 CCDC50 EVL MAFB OSM ADD1 CHD6 HNRNPD KIF5B TOP1 DENND11 PPP2R5E DENR MT-ND2 FMNL3 CD300A NDUFV3 ELOB SEMA4D GNPTAB ARHGEF2 XAF1 RPL10A SPECC1 STT3B C1orf162 RPL41 HLA-DRB5 CACYBP MRPL47 PIH1D1 IKBKB MACF1 CYTL1 SRSF3 H1-0 ZNF791 HLA-DRB1 RPS19 FLII OSBPL8 GNAI2 NME1 VPS8 IKZF1 ARGLU1 LSM7 CTSS SNCA USP53 PRRG4 ABCC4 SERPINF1 KANSL1 RPS15 NME3 H3-3B ASH1L HADHB TRIM8 GNB2 SERF2 RGS2 MT-CO3 RPN2 TUBA1B SUB1 GIMAP2 MEF2A DNAJB11 RPL9 SETD5 ITPR2 VGLL4 EIF3K NINJ1 AGPAT2 DAAM1 ENO1 GPR65 RB1 TNFRSF21 MERTK DPP9 NDUFC1 RBMX TMEM176A SLC11A1 BHLHE41 JTB SMARCA5 PLSCR1 BAZ1A NRP2 TUFM GHITM MEF2C SMC1A SLC9A9 IER2 HSP90AA1 STING1 WDR74 SLC15A3 HES1 IL13RA1 ERP29 COX14 MOB1A CUX1 PRPF38B TM9SF2 PIM1 CAPG MT-ND4 FRMD4B CTSZ PSMB8 MKNK1 VDAC1 PHIP PARP1 RASL11A DELE1 NF1 OAZ2 CD74 DDX46 TUBGCP2 S100A11 ATRAID RPL29 TNFRSF1A SLC50A1 MAN2C1 TMEM259 UBB TATDN3 CALM3 DAP EEF1A1 ZFP36L1 DUSP1 FOSB RPL38 LGMN DDX21 RPN1 CLSTN1 DOCK4 VASH1 CREG1 CST3 SLC38A10 GPX1 RCOR1 SOAT1 SMIM7 ARHGAP25 LAMTOR4 MXD4 IL6R NDUFS3 COX5B TMEM119 NHLRC3 ARL5B CYFIP1 UBE2L3 PRELID1 USP34 UQCR10 PPIA NUDT3 PSMB9 NEDD8 NR4A1 FCGBP WDR1 CCL4 TUBB4B COX7C SPG11 CDV3 SENP7 MRC2 SSR1 RAC1 GALNT10 TPI1 RGL2 CCL2 OGG1 RPL5 HLA-DMA KIAA0232 BRI3 RSF1 SETD2 TPP2 CXCL8 ANAPC5 LTAP1 PMAIP1 HLA-DPA1 NFKBIZ AKR1B1 ORAI1 SRSF6 SECISBP2 RGS16 CD63 PTMA PPP4C MANF PPIB TREM2 OTULINL RAB3IL1 DNAJA1 HADHA SCARF1 TIA1 SLC25A3 SYK WIPF3 SPIN1 EIF1 SURF4 ATP5F1A LPAR5 LAPTM5 SSBP2 CERS2 KMT2C SRSF5 NDFIP1 C3 MAGT1 SNRPB BLTP1 CYC1 CCL3 ENY2 ST3GAL6 CGGBP1 NOP53 TMEM208 ARL2 AGMAT ILK SGMS1 NCKAP5L SORT1 PDIA6 LTC4S LDLRAD4 PPM1K RENBP ARHGEF11 NPL ARL4A USP11 CD37 CYTH4 GAB3 STX7 LUC7L3 IREB2 CDK12 PNISR LPIN2 PTGS1 CALM1 CAST GGNBP2 HHEX AP1B1 PRKCA ISG15 CDKN1C BAZ2B FGL2 MT-ND4L CCR1 DEK NDUFS6 SLC16A3 RHOH VPS36 GNB4 HBB HELZ HLA-DMB SORL1 RPS6 APP RPL3 PLAAT4 RPS27 FGF20 SH3GL1 CD53 MRPL34 PKN2 GNAS TLNRD1 KMT2E GNAI3 ME2 HSP90AB1 TALDO1 IFIT3 SELENOT LHFPL2 CCT7 NCK1 CMTM3 SSR2 IER3 RPS11 SERPINB9 IL18BP GSTK1 ARSD ARHGDIB UQCRQ RNF213 ITGAX CFDP1 SLC35E2B LCP1 RPL37A ZC3H18 HNRNPA3 PPP1CA EIF2AK2 C5AR1 LRRC4 LAMP1 G3BP1 QKI USP46 SESN3 TBC1D9 NPM1 MAF WLS RAB5C RBX1 SLTM PA2G4 ACSL4 ITGB5 KATNBL1 APOC1 RPL37 BOD1L1 VSIG4 BIRC6 ENGASE MYO1F CANX HEXA ATP6V0D1 CFLAR FMC1-LUC7L2 ANOS1 SRSF7 ZNF480 NIPBL SON FAM120A DDX39B SUZ12 RBM14 CASP1 MBNL1 B2M PSMB5 ARPC5 TM9SF3 PARVG HNRNPH3 TSPAN3 HSPD1 EGFL7 PICALM N4BP2L2 RPS7 CAB39 TMED9 NSD3 PSAP FGD2 DARS1 EIF5 HLA-E TCEAL4 MTDH FAM133B COX7A2 GTF2I RTF1 IFI6 CTNNB1 TMEM170A ZC3H15 ALOX5AP TLR4 PLEKHO1 CACNB4 TTC14 ARHGAP21 ANXA11 SUFU CLTC HMGB1 HNRNPM VPS4B WASF2 RPS25 P2RY13 CNPY3 CHD2 RTN4 C3AR1 RPL35 CTSH GRN TYMP C1QB EIF4G2 FCGR1A TXLNA CEP350 ANKRD12 GATAD2A OGFRL1 HLA-DRA PPHLN1 RSRC2 AFF3 CNPY2 COX7B RBBP7 NASP OLFML3 P4HA1 GIMAP7 BBLN GATM MRPL22 MGMT SASH3 REEP5 SEC61A1 APC ESYT1 GMPPA TTC3 CSF1R TMEM176B SPEN NR4A2 CREBBP BEST1 TAF15 ZNF721 SP110 SLIRP PLPP1 ACY3 SARAF APOE IMP3 TOMM20 ATP5IF1 CCDC92 CORO1C FKBP8 PRKDC COPB1 DBNL ALG13 MCM5 LY6E SLC1A5 IL1B RASSF4 MCOLN1 GOLGB1 PLXDC2 ITM2C FH FTL SNRPE CEACAM21 SIPA1 CYBC1 BNIP3L SMIM26 HTRA1 DIAPH2 DGKZ PSMB6 RPL6 CD58 WDFY4 FGFR1 PAFAH1B2 LAP3 HAMP AUP1 CXCL10 GRK3 LMO7 RPL15 ATP5MC3 TMPO EIF3I LAMTOR1 PMEPA1 NCKAP1L PDS5A RPS6KA3 ANKH ATP5ME RPL18A SPCS3 NUFIP2 PRAG1 MYOZ2 RHOBTB3 TOMM40 SCAF11 IFI27 COX17 PTGES3 MAP3K2 AP3B1 ARRB2 LAMP2 ATP8B4 IL10RB MAGEH1 FOS SOD1 SFT2D2 TMA7 MLEC TNFSF13B CHD4 LILRB4 EIF3L BSG ANO6 ACTR3 DNAJC13 ELMOD3 HMGN1 ACIN1 C12orf75 DDX60L RPS29 ACTG1 ADAT1 CCDC14 ESF1 SPATS2L TNKS2 ATP1A1 PLD3 ARPC1B SLC38A2 SBNO1 CXCL12 STIP1 HSPA5 SH3BP2 RRBP1 BRD4 YWHAB PTTG1IP MAPRE1 RAN ATP6V0E1 PHACTR1 THUMPD2 PLAT TMEM59 USP15 FNIP2 MAML2 TUT4 NBL1 CITED4
